Source: Rummagene, which extracts columns of genes from supplementary tables. Genes are given as human symbols even where the study used another organism, and not in the table's order.

Genes (91): ANLN ASF1B ASPM AURKB BIRC5 BUB1 BUB1B CA9 CCNA2 CCNB2 CDC20 CDC25C CDC45 CDC6 CDCA2 CDKN2A CDKN3 CDT1 CENPA CENPF CENPI CENPM CEP55 CKAP2L CLSPN COL10A1 COL11A1 COMP CST1 CTHRC1 DEPDC1 DEPDC1B DLGAP5 DTL E2F2 E2F7 E2F8 ERCC6L ESCO2 ESM1 EXO1 FAM111B FOXM1 GABRD GPRIN1 GTSE1 HJURP HMMR IBSP IQGAP3 KIF14 KIF18B KIF20A KIF2C KIF4A KIFC1 MCM10 MELK MKI67 MMP1 MMP11 MMP9 MND1 MYBL2 NCAPG NCAPH NDC80 NEIL3 NEK2 NUF2 NUSAP1 NXPH4 PBK PCLAF PIMREG PKMYT1 PLK1 POLQ RAD54L RRM2 SGO1 SKA1 SKA3 SPC24 SPC25 TOP2A TPX2 TROAP TTK UBE2C UHRF1
Column: oncotarget-08-41334-s002.xlsx-Table_S2-Supplementary_Table_S2_Pan-cancer_functional_genes

Paper: PMC5522216
